Gene lists read by software from the paper's tables and supplementary files (Rummagene). Names were converted to human gene symbols, whatever the organism studied; row order is not kept.

Genes (29): ANGPT1, CCL7, COL1A2, COL3A1, CXCL12, CXCL8, ELN, FN1, GEN1, HGF, IL1B, IL6, LCN2, MMP1, MMP10, MMP3, NFKB1, PDGFA, PDGFB, SERPINE2, SOD1, TGFB1, TGFB2, TGFB3, TIMP1, TIMP2, TIMP3, TNFAIP6, VEGFA
Column: Table_2.DOCX-0-Group
Caption: when the cells were treated with pro-inflammatory cytokines IL1β+TNFα (Figures 4A,B and Supplementary Table **S2**)  Click here for additional data file

Paper: PMC5960687
